Paper: PMC10643363 (part 2 of 13)
Source: Rummagene, which extracts columns of genes from supplementary tables. Genes are given as human symbols even where the study used another organism, and not in the table's order.

Column: 41467_2023_43123_MOESM6_ESM.xlsx-Fig_3-Fig_3d
Caption: Source Data
Genes (2123): A1BG, AAMP, AARS1, AASDHPPT, ABCA10, ABCA7, ABHD17A, ABHD8, ABRACL, ACAA1, ACAP3, ACIN1, ACOT11, ACOT7, ACSL3, ACTA2, ACTB, ACTG1, ACTL6B, ACTN2, ACTN4, ACTR2, ACYP1, ADAMTS10, ADAMTS18, ADAMTS2, ADAMTSL3, ADARB1, ADARB2, ADCK5, ADGRB3, ADGRG1, ADGRL3, ADISSP, ADO, ADRM1, AFAP1, AFG3L2, AGAP3, AGBL4, AGBL5, AGL, AHCY, AHDC1, AHI1, AHNAK, AHSA1, AIMP2, AIP, AK1, AKAP19, AKAP5, AKAP8L, AKIP1, AKIRIN2, AKR1A1, AKR1B1, AKR1B10, AKTIP, ALDH2, ALDOA, ALKBH7, AMBRA1, AMD1, ANAPC11, ANAPC15, ANGPTL1, ANKRD34A, ANKRD37, ANKRD65, ANKUB1, AP1S1, AP2S1, AP3M2, AP3S1, AP4M1, APEX1, APLP1, APLP2, APOBEC4, APOC1, APOD, APOE, APOLD1, APOO, APP, ARAP1, ARF1, ARF4, ARF5, ARFGAP1, ARHGAP24, ARHGAP5, ARHGDIA, ARHGDIG, ARL1, ARL14EP, ARL2BP, ARL3, ARL4A, ARL4D, ARL5A, ARL6IP5, ARL8B, ARPC1A, ARPC2, ARPC3, ARPC5, ARPC5L, ARPP21, ARSI, ARV1, ASAH1, ASCC2, ASIC2, ASMTL, ASTN2, ATF4, ATF6B, ATG14, ATOX1, ATP1A1, ATP1A3, ATP1B1, ATP1B3, ATP2A2, ATP5F1A, ATP5F1B, ATP5F1C, ATP5F1D, ATP5F1E, ATP5IF1, ATP5MC1, ATP5MC2, ATP5MC3, ATP5ME, ATP5MF, ATP5MG, ATP5MGL, ATP5MJ, ATP5MK, ATP5PB, ATP5PD, ATP5PF, ATP6AP1, ATP6AP2, ATP6V0B, ATP6V0D1, ATP6V0E2, ATP6V1B2, ATP6V1C1, ATP6V1D, ATP6V1E1, ATP6V1F, ATP6V1G1, ATRNL1, AUP1, AURKAIP1, AVPI1, AZIN1, B2M, B3GALT2, B3GNT2, B4GALNT1, B4GAT1, BAALC, BAG1, BAG2, BAIAP2L1, BANF1, BAP1, BAX, BAZ2A, BBC3, BBIP1, BBLN, BCAN, BCAP29, BCAP31, BCAR1, BCAS2, BCKDK, BCL2L14, BCO1, BEX1, BEX2, BEX3, BEX4, BEX5, BIN1, BLOC1S2, BLOC1S4, BLVRA, BLVRB, BMERB1, BMX, BNIP3, BOLA1, BOLA3, BOP1, BRD1, BRK1, BSDC1, BTBD2, BTF3, BUB3, BUD31, BYSL, C11orf68, C12orf57, C12orf76, C14orf119, C15orf61, C19orf53, C1QBP, C1QC, C1QTNF4, C1orf122, C1orf50, C1orf52, C1orf54, C2orf69, C2orf80, C6orf136, C9orf78, CA2, CA4, CABLES1, CABP1, CACNA1A, CACNA1D, CACNB3, CACNB4, CACYBP, CADM2, CADPS2, CALB1, CALM1, CALM2, CALM3, CALN1, CALY, CAMK2B, CAMLG, CAND1, CAP2, CAPRIN2, CARM1, CARNS1, CASKIN1, CASQ1, CASTOR2, CATSPER2, CAV2, CAV3, CBR1, CBX3, CCDC107, CCDC12, CCDC121, CCDC167, CCDC24, CCDC43, CCDC47, CCDC85B, CCK, CCL14, CCL28, CCNDBP1, CCNH, CCNI, CCNI2, CCNYL1, CCP110, CCS, CCSAP, CCT2, CCT3, CCT4, CCT5, CCT6A, CCT7, CCT8, CD163L1, CD59, CD63, CD81, CD82, CD83, CDC34, CDC37, CDC42, CDC50A, CDIPT, CDK2AP2, CDK5, CDV3, CEBPB, CELSR3, CEMIP2, CEND1, CEP15, CEP19, CERCAM, CERS5, CES4A, CETN2, CFAP20, CFAP36, CFAP68, CFAP96, CFL1, CGGBP1, CHAC2, CHCHD1, CHCHD10, CHCHD2, CHCHD5, CHCHD7, CHD5, CHGA, CHGB, CHL1, CHMP2A, CHMP3, CHMP4B, CHMP5, CHN1, CHORDC1, CHST1, CHST2, CHSY3, CIAO1, CIAO2B, CIB1, CIBAR1, CIRBP, CISD1, CISD2, CKB, CKMT1A, CLCN3, CLCN4, CLCN7, CLDN11, CLDN12, CLDND1, CLIP2, CLPP, CLPTM1, CLTA, CLTB, CLTC, CLU, CLUH, CLXN, CLYBL, CMAS, CMC2, CMTM5, CNDP2, CNIH2, CNKSR3, CNRIP1, CNTN5, CNTNAP2, CNTNAP5, COA3, COA7, COL27A1, COL9A3, COMMD2, COMMD6, COPE, COPRS, COPS6, COPS7A, COPS8, COPS9, COQ7, CORO1C, COX17, COX20, COX4I1, COX5A, COX5B, COX6B1, COX6C, COX7A2, COX7B, COX7B2, COX7C, COXFA4, CPB2, CPE, CPEB1, CPEB2, CPLX1, CRABP1, CRBN, CREBL2, CRLF3, CRNKL1, CRTC1, CRYAB, CRYM, CSF1, CSMD1, CSMD3, CSNK1G2, CSRP1, CST3, CSTB, CTIF, CTNNA1, CTTNBP2NL, CUEDC2, CUL4B, CUTA, CUX1, CWC15, CXCL14, CXCR4, CXXC5, CYB5R1, CYC1, CYCS, CYP2E1, CYP39A1, CYSTM1, CYTH2, DAB2IP, DAD1, DBI, DCHS2, DCLK1, DCTN2, DCTN3, DCTN5, DCXR, DDA1, DDIT3, DDIT4, DDN, DDR2, DDRGK1, DDT, DDX1, DDX11, DDX17, DDX24, DDX5, DDX50, DDX54, DEDD2, DEK, DERL2, DEXI, DGUOK, DHDDS, DHFR, DHPS, DHRS7, DHX33, DIO2, DIRAS1, DIRAS2, DLG2, DLGAP1, DMAC2L, DNAJA1, DNAJB1, DNAJB11, DNAJB6, DNAJB9, DNAJC12, DNAJC2, DNAJC3, DNAJC30, DNAJC8, DNM1L, DNPH1, DOCK4, DPAGT1, DPCD, DPF3, DPM2, DPM3, DPP10, DPP7, DPY30, DPYD, DPYSL2, DRAM1, DRAP1, DRC2, DRD5, DSCAM, DSTN, DTX3, DUS3L, DUSP1, DUSP10, DUSP14, DUSP2, DUSP26, DUSP28, DUSP3, DUSP6, DYNC1H1, DYNC1LI2, DYNLL1, DYNLRB1, DYNLT1, DYNLT3, EAF2, EAPP, EBNA1BP2, EBP, ECH1, EDF1, EEF1A1, EEF1A2, EEF1B2, EEF2, EFCAB3, EFNB2, EFR3A, EID1, EIF1, EIF1AX, EIF1B, EIF2AK2, EIF2S2, EIF3F, EIF3H, EIF3I, EIF3K, EIF3L, EIF4A2, EIF4A3, EIF4B, EIF4G2, EIF4H, EIF5, ELAVL3, ELK1, ELOB, ELOC, ELOF1, ELOVL4, EMC2, EMC3, EMC4, EMC6, EMC7, EMSY, ENC1, ENDOG, ENO1, ENO2, ENOPH1, ENY2, EPHX2, EPN1, ERG28, ERH, ERP29, ESD, ETF1, ETFB, ETV5, EVA1C, EXOC1, EXOG, EXOSC4, F12, FAAH2, FABP3, FABP5, FABP7, FAHD1, FAM107A, FAM120AOS, FAM131B, FAM151A, FAM162A, FAM174A, FAM174C, FAM177A1, FAM204A, FAM229B, FAM32A, FARSA, FARSB, FASTK, FAT3, FAU, FBF1, FBRS, FBRSL1, FBXL15, FBXL17, FBXO10, FBXO2, FBXO21, FBXO22, FBXO41, FDPS, FDX1, FEZ1, FGF14, FGFR1OP2, FH, FIBP, FIS1, FKBP1B, FKBP2, FKBP4, FKBP8, FLNB, FLOT1, FLRT2, FLYWCH2, FMN1, FMNL1, FN1, FNDC4, FRMD5, FRY, FSTL4, FTH1, FTL, FUCA2, FUNDC1, FUS, FXYD7, GABARAP, GABARAPL1, GABARAPL2, GABBR1, GABRA1, GABRG3, GAD1, GAD2, GADD45A, GADD45GIP1, GAMT, GAP43, GAPDH, GARIN5A, GATAD1, GCSH, GDE1, GDI2, GET1, GET3, GFAP, GGACT, GGCT, GHITM, GJA1, GLDN, GLOD4, GLRX, GLRX2, GLRX5, GNA11, GNAS, GNB2, GNG3, GOLGA3, GOLT1B, GOPC, GOT1, GPAA1, GPATCH4, GPC1, GPC6, GPHN, GPM6A, GPM6B, GPNMB, GPR22, GPR6, GPRASP1, GPRC5B, GPX1, GPX4, GRAMD2B, GREB1L, GRHPR, GRIK5, GRIN1, GRINA, GRK2, GRM5, GSDME, GSK3A, GSPT2, GSR, GSS, GSTA4, GSTO1, GSTP1, GTF2A2, GTF2F1, GTF2H3, GTF2H5, GTF3A, GTF3C1, GTF3C6, GUCY1A2, GUK1, GYG1, GYG2, H2AC25, H2AC6, H2AZ1, H2AZ2, H2BC5, H3-3B, H4C3, HACD3, HADHB, HAGH, HAX1, HDDC2, HDDC3, HDHD2, HEBP1, HEPN1, HERPUD1, HEXIM1, HEY1, HEY2, HGSNAT, HINT1, HINT2, HIPK1, HIPK4, HLA-C, HLA-DRA, HLA-DRB1, HLF, HMBS, HMG20A, HMGN1, HMGN3, HMGXB4, HMOX2, HNRNPA1, HNRNPC, HNRNPR, HNRNPU, HOOK2, HOPX, HP1BP3, HPCA, HPCAL1, HPCAL4, HRH3, HSBP1, HSD11B1, HSD17B10, HSD17B12, HSP90AA1, HSP90AB1, HSPA1A, HSPA1B, HSPA2, HSPA4, HSPA4L, HSPA5, HSPA8, HSPA9, HSPB1, HSPB3, HSPBP1, HSPD1, HSPH1, HTATSF1, HTR5A, HTRA1, HYCC2, ICA1, ID1, ID3, IDH2, IDH3B, IDH3G, IFI27L2, IFI6, IFIT1, IFIT2, IFIT3, IFT140, IFT22, IFT25, IFT27, IGBP1, IGFBP5, IGFBP6, IKZF2, IKZF5, ILF2, IMP3, IMP4, INA, INAFM1, ING4, INSYN2A, INTS11, IP6K1, IQSEC2, IRF2BP2, IRF3, IRS1, IRS2, ISCU, ISG15, ISOC2, ITGB1BP1, ITGB4, ITIH2, ITM2A, ITM2B, ITM2C, ITPKB, JADE2, JAGN1, JOSD2, JPH3, JPT1, JTB, JUN, KARS1, KATNBL1, KBTBD11, KCNC1, KCNG1, KCNIP1, KCNIP4, KCNJ12, KCNJ9, KCNK12, KCNK4, KCNQ3, KCNQ5, KCNS3, KCTD4, KCTD6, KEAP1, KGD4, KHDRBS2, KIF19, KIF3C, KIF5B, KIF9, KIFBP, KIFC2, KIFC3, KLC1, KLHL21, KLHL5, KMT2B, KNDC1, KRAS, KRT10, KRT17, LAGE3, LAMP1, LAMP5, LAMTOR1, LAMTOR2, LAMTOR5, LAPTM4A, LARP7, LCMT1, LDB3, LDHA, LDHB, LDLRAD3, LDOC1, LENG8, LEPR, LGALS1, LGALS12, LGALS13, LGALS14, LGALS3BP, LHX6, LIFR, LIN7B, LINGO1, LINGO2, LMF2, LMTK3, LPCAT3, LPIN2, LPP, LRFN1, LRMDA, LRP1B, LRP2, LRP3, LRPAP1, LRRC24, LRRC4, LRRC4B, LRRN1, LRRTM2, LRRTM4, LSAMP, LSM1, LSM10, LSM11, LSM2, LSM3, LSM4, LSM8, LTAP1, LTBP3, LUC7L, LUC7L3, LY6E, LY6H, LYRM2, LYSMD2, MACROD2, MADCAM1, MAEA, MAGED2, MAGEE1, MAGEF1, MAGEH1, MAGOH, MALSU1, MAMDC2, MANBAL, MAP1A, MAP1B, MAP1LC3A, MAP1LC3B, MAP1LC3B2, MAP2K1, MAP2K2, MAP2K7, MAP3K12, MAP4K5, MAP7D1, MAP9, MAPK1, MAPK11, MAPK8IP3, MAPKBP1, MARCKS, MARCKSL1, MATN2, MAX, MCF2L2, MCFD2, MCMDC2, MCOLN1, MCRIP1, MDH1, MDH2, MDM4, MEA1, MEAF6, MECOM, MECR, MED10, MED29, MED31, MEF2C, MEPCE, MEPE, MERTK, MESD, MESP1, MEST, METTL21A, METTL26, MGAT3, MGST3, MICALL2, MICOS13, MID1IP1, MIEF1, MIEN1, MINPP1, MKKS, MLEC, MLF2, MLLT11, MLLT6, MLST8, MOAP1, MOB4, MOCS2, MORF4L2, MORN2, MPC1, MPC2, MPHOSPH10, MPLKIP, MRAS, MRFAP1, MRFAP1L1, MRPL14, MRPL15, MRPL18, MRPL2, MRPL20, MRPL21, MRPL22, MRPL23, MRPL24, MRPL27, MRPL32, MRPL34, MRPL35, MRPL36, MRPL39, MRPL4, MRPL40, MRPL43, MRPL46, MRPL47, MRPL51, MRPL52, MRPL54, MRPL55, MRPL57, MRPL58, MRPL9, MRPS11, MRPS12, MRPS16, MRPS18A, MRPS18B, MRPS18C, MRPS2, MRPS21, MRPS23, MRPS26, MRPS28, MRPS30, MRPS33, MRPS34, MRPS35, MRPS6, MRPS7, MRTFA, MRTO4, MSI2, MSRB1, MT1E, MT1G, MT1M, MT2A, MT3, MTCH1, MTDH, MTHFD1, MTIF2, MTLN, MTMR4, MTMR9, MTR, MTRES1, MTX1, MYDGF, MYG1, MYL12A, MYL12B, MYL6, MYL6B, MYO10, MYO15B, MYRFL, MZT2A, MZT2B, NAA20, NAA38, NABP2, NACA, NACA2, NACC1, NALCN, NALF1, NANS, NAP1L1, NAP1L2, NAP1L5, NAPB, NARS1, NARS2, NASP, NAXE, NBEAL1, NBN, NCAM2, NCBP2AS2, NCOA7, NCS1, NDFIP1, NDN, NDRG4, NDST3, NDUFA1, NDUFA11, NDUFA12, NDUFA13, NDUFA2, NDUFA3, NDUFA5, NDUFA6, NDUFA8, NDUFAB1, NDUFAF3, NDUFAF4, NDUFAF8, NDUFB10, NDUFB11, NDUFB2, NDUFB3, NDUFB4, NDUFB5, NDUFB6, NDUFB7, NDUFB9, NDUFC1, NDUFS1, NDUFS3, NDUFS4, NDUFS5, NDUFS6, NDUFS7, NDUFS8, NDUFV1, NDUFV2, NDUFV3, NECAP1, NEDD4, NEDD9, NEFH, NEFL, NEFM, NEGR1, NEK2, NELL1, NENF, NEURL2, NEUROD6, NFIC, NGLY1, NHP2, NHSL2, NICOL1, NIF3L1, NINJ1, NIPAL2, NIT1, NKAIN2, NKRF, NKTR, NKX6-2, NLGN1, NLGN3, NLRP1, NLRP11, NNAT, NOL7, NOP10, NOP16, NOP53, NOP56, NOP9, NOPCHAP1, NOSIP, NPC1, NPC2, NPM1, NPM3, NPNT, NPPC, NR1D2, NR2F1, NR2F6, NRBF2, NRDC, NRG1, NRG3, NRGN, NRN1, NRP1, NRXN1, NRXN3, NSDHL, NSG1, NSG2, NSMCE1, NSMF, NTHL1, NTM, NTMT1, NUBP1, NUCLEOLIN, NUDC, NUDCD2, NUDT14, NUDT16, NUDT16L1, NUDT2, NUDT21, NUDT3, NUMA1, NUTF2, OAZ2, OCEL1, OCIAD1, OCIAD2, OGG1, OLFM1, OLIG1, OMG, OOEP, OPCML, OST4, OSTC, OTUB1, OXLD1, P4HA2, PA2G4, PABPC4, PAF1, PAFAH1B1, PAFAH1B3, PAK1, PALM, PARK7, PARL, PBDC1, PCBD1, PCBP1, PCBP2, PCBP4, PCDH10, PCDH9, PCMT1, PCP4, PCSK1N, PDAP1, PDCD5, PDE6B, PDE8A, PDGFRB, PDHA1, PDHB, PDIA3, PDK4, PDP1, PDZD11, PEA15, PEBP1, PEG10, PEPD, PET100, PEX11B, PEX5L, PFDN1, PFDN2, PFDN4, PFDN5, PFDN6, PFKM, PFN1, PGAM1, PGK1, PGM2L1, PGRMC1, PHAX, PHB1, PHB2, PHF2, PHF20L1, PHGDH, PHLDA1, PHLDB1, PI4KB, PIANP, PIAS4, PIDD1, PIERCE1, PIGC, PIGP, PIN1, PINK1, PIP4P1, PIP5K1C, PISD, PITHD1, PJA2, PKD2L2, PKM, PLAAT3, PLCB1, PLCB2, PLCE1, PLCL1, PLEC, PLEKHA7, PLEKHB2, PLEKHM2, PLLP, PLPP2, PLPPR2, PLXDC2, PLXNB1, PML, PMM1, PNCK, PNMA1, PNMA2, PNMA8A, PNPLA8, PNRC1, PNRC2, POLE3, POLE4, POLR1F, POLR1G, POLR2C, POLR2E, POLR2I, POLR2J, POLR2J2, POLR2J3, POLR2K, POLR2L, POLR3H, POLR3K, POMP, POMT1, PON2, POP1, POP5, POP7, PPA1, PPDPF, PPEF1, PPFIA3, PPIA, PPIB, PPID, PPIH, PPIL1, PPIL4, PPM1E, PPM1G, PPM1K, PPM1L, PPP1CC, PPP1R11, PPP1R16B, PPP1R1A, PPP1R7, PPP2R2B, PPP2R5B, PRAF2, PRDX1, PRDX3, PRDX5, PRDX6, PRELID1, PREPL, PRKAG1, PRKAR1A, PRKG1, PRMT1, PRMT2, PRPF19, PRR13, PRR7, PRRC2A, PRRC2C, PRXL2A, PRXL2B, PSAP, PSD, PSMA4, PSMA5, PSMA7, PSMB1, PSMB11, PSMB2, PSMB3, PSMB4, PSMB5, PSMB6, PSMB7, PSMC1, PSMC3, PSMC4, PSMC5, PSMD3, PSMD7, PSMD8, PSME1, PSME3IP1, PSMG1, PSMG3, PTGDS, PTGES2, PTGES3, PTGR1, PTH2R, PTK2, PTK7, PTMA, PTMS, PTOV1, PTPRD, PTRH1, PTRHD1, PTS, PUF60, PUS3, PVALB, PWWP3B, PYURF, QDPR, QPCT, QRICH2, QRSL1, RAB11A, RAB14, RAB1A, RAB22A, RAB33A, RAB3A, RAB5A, RAB5IF, RAB6B, RABAC1, RABEPK, RABIF, RABL6, RAC1, RAC3, RACK1, RAD23A, RAD9A, RALBP1, RALGAPA2, RALYL, RAMP1, RAN, RANBP1, RANBP6, RAPH1, RASD2, RASGEF1B, RBFOX1, RBIS, RBM14-RBM4, RBM22, RBM42, RBM4B, RBP4, RCN1, RCN2, RDH11, RDH14, RDX, RECK, REEP3, REEP5, RELN, RETREG2, REX1BD, REXO2, RFK, RGS2, RGS4, RGS5, RGS7, RHBDL2, RHD, RHEB, RHEBL1, RHOBTB1, RHOBTB3, RIMS4, RITA1, RLBP1, RMND5B, RNF10, RNF167, RNF181, RNF213, RNF216, RNF5, RNF6, RNF7, RNH1, ROGDI, RORA, RPA2, RPA3, RPAIN, RPL10, RPL10A, RPL11, RPL12, RPL13, RPL13A, RPL14, RPL15, RPL18, RPL18A, RPL19, RPL21, RPL22L1, RPL23, RPL23A, RPL24, RPL26L1, RPL27, RPL27A, RPL28, RPL29, RPL3, RPL30, RPL31, RPL32, RPL34, RPL35, RPL35A, RPL36, RPL36AL, RPL37A, RPL38, RPL4, RPL41, RPL5, RPL6, RPL7, RPL7A, RPL7L1, RPL8, RPL9, RPLP0, RPLP1, RPLP2, RPP25, RPP25L, RPP38, RPRML, RPS11, RPS13, RPS14, RPS15, RPS16, RPS17, RPS18, RPS19BP1, RPS2, RPS20, RPS21, RPS23, RPS24, RPS25, RPS26, RPS27A, RPS27L, RPS3, RPS3A, RPS4X, RPS5, RPS6, RPS6KA4, RPS7, RPS8, RPS9, RPSA, RPSA2, RPUSD3, RPUSD4, RRAGA, RRBP1, RSL1D1, RSL24D1, RSRC2, RTCB, RTF1, RTL8A, RTL8C, RTN1, RTN2, RTN4, RTP5, RTRAF, RUVBL2, RWDD1, RYBP, S100A1, S100A6, S100B, SAMD12, SAMD4B, SAP18, SARAF, SARS1, SAYSD1, SBDS, SCAMP1, SCAND1, SCCPDH, SCG2, SCG3, SCG5, SCML4, SCN3B, SCNM1, SCO2, SCOC, SCRG1, SCRN1, SCRN2, SCUBE3, SDF2L1, SDHAF1, SDHAF3, SDHB, SEC11C, SEC14L5, SEC61A1, SEC61B, SEC61G, SEC62, SEL1L, SELENOK, SELENOM, SELENOS, SELENOT, SELENOW, SERBP1, SERF2, SERINC1, SERP2, SERPINF1, SERPINI1, SESN3, SF1, SF3B5, SF3B6, SFI1, SFMBT2, SFRP2, SFXN4, SGTB, SH3BGRL3, SH3GL1, SHC2, SHFL, SHISA4, SHISA5, SHLD2, SHOC1, SIN3B, SIPA1L1, SIVA1, SKIC8, SKP1, SLBP, SLC10A1, SLC14A1, SLC1A2, SLC25A11, SLC25A24, SLC25A3, SLC25A31, SLC25A32, SLC25A33, SLC25A34, SLC25A4, SLC25A41, SLC25A42, SLC25A43, SLC25A44, SLC25A45, SLC25A46, SLC25A5, SLC25A51, SLC25A52, SLC25A53, SLC25A6, SLC26A3, SLC2A12, SLC35B1, SLC35B2, SLC35B4, SLC35D4, SLC37A3, SLC38A2, SLC39A10, SLC3A2, SLC5A11, SLC6A15, SLC71A2, SLIRP, SLITRK5, SMAD4, SMARCD2, SMDT1, SMG5, SMIM12, SMIM18, SMIM29, SMIM43, SMKR1, SMTN, SMURF2, SNAI3, SNAP25, SNAPC4, SNAPC5, SNCA, SNCB, SNCG, SNPH, SNRNP25, SNRPA1, SNRPB, SNRPB2, SNRPC, SNRPD1, SNRPD2, SNRPE, SNRPG, SNTG1, SNU13, SNUPN, SNX10, SNX3, SNX31, SNX32, SNX33, SOD1, SOD2, SON, SOX10, SOX15, SOX6, SOX8, SPACA9, SPAG7, SPARCL1, SPATA22, SPATS2L, SPCS1, SPCS2, SPDYE2, SPDYE3, SPDYE5, SPEN, SPG11, SPG21, SPMIP6, SPRYD3, SPTB, SPTBN1, SQLE, SREK1IP1, SRGAP3, SRP14, SRP9, SRPRB, SRSF3, SRSF5, SRSF7, SRSF9, SS18L2, SSB, SSBP1, SSBP4, SSNA1, SSR2, SSR4, SST, SSTR1, SSTR2, SSU72, ST13, STAT1, STEAP1B, STIP1, STK11, STMN1, STMN2, STMN4, STX6, SUB1, SUCLG1, SUGT1, SUMF2, SUMO1, SUMO2, SUN2, SUOX, SUPT4H1, SURF2, SV2A, SVBP, SVEP1, SVOP, SYCP3, SYF2, SYNC, SYP, SYT1, SYT13, SYT17, SYT4, SYT5, SYTL4, TAC1, TAF11, TAF15, TAF7, TAF7L, TAF9B, TAGLN3, TALDO1, TAX1BP1, TBCA, TBCB, TBCC, TBCCD1, TBPL1, TCEA2, TCEAL1, TCEAL2, TCEAL3, TCEAL4, TCEAL5, TCEAL6, TCEAL7, TCEAL8, TCEAL9, TCERG1, TCF20, TCHP, TCIM, TCP1, TCP11, TDRD9, TECR, TENM2, TERF1, TERF2IP, TESK2, TEX264, TFPT, TGFB1, TGFBR3L, TGOLN2, THRA, THTPA, THY1, TIMM10, TIMM13, TIMM17B, TIMM22, TIMM8B, TIMP2, TIMP3, TINF2, TKT, TM2D2, TM2D3, TM7SF3, TMA7, TMBIM6, TMCC2, TMED2, TMED9, TMEM11, TMEM126A, TMEM126B, TMEM132A, TMEM132E, TMEM145, TMEM147, TMEM14A, TMEM14C, TMEM160, TMEM175, TMEM179B, TMEM187, TMEM203, TMEM208, TMEM219, TMEM223, TMEM230, TMEM258, TMEM33, TMEM47, TMEM59, TMEM59L, TMEM60, TMEM70, TMEM9B, TMSB10, TMSB4X, TMT1A, TMTC4, TMX4, TNFRSF18, TNFRSF25, TNK2, TOGARAM2, TOM1L1, TOMM20, TOMM22, TOMM7, TOX4, TPD52L2, TPI1, TPM3, TPPP3, TPT1, TRAPPC1, TRAPPC11, TRAPPC13, TRAPPC3, TRAPPC4, TRIAP1, TRIR, TRMT10B, TRMT10C, TRMT112, TRNT1, TRPC3, TRUB2, TSBP1, TSC22D1, TSC22D4, TSFM, TSHZ2, TSLIG3A, TSPAN13, TSPAN17, TSPAN7, TSR1, TSR2, TSTD2, TTC1, TTC33, TTC8, TTC9B, TTC9C, TTF1, TTI2, TTLL7, TUBA1A, TUBA1B, TUBA4A, TUBB, TUBB1, TUBB2A, TUBB3, TUBB4A, TUBB4B, TUBB8, TUBG1, TUBGCP6, TUFM, TUSC1, TUSC2, TXN, TXN2, TXNDC17, TXNDC9, TXNL1, TXNL4A, TXNRD1, TYK2, UBA1, UBA52, UBAC2, UBB, UBC, UBE2B, UBE2D2, UBE2K, UBE2N, UBE2Q2, UBE2QL1, UBE2T, UBE2V2, UBL5, UBL7, UBQLN2, UBXN1, UBXN11, UCHL1, UFC1, UNC50, UNKL, UQCC2, UQCC3, UQCC4, UQCC6, UQCR10, UQCR11, UQCRB, UQCRC1, UQCRC2, UQCRFS1, UQCRH, UQCRHL, UQCRQ, UROD, USE1, USF2, USHBP1, USP11, USP27X, USP46, USP5, USP51, UTP11, VAPA, VBP1, VCAN, VCP, VDAC1, VDAC2, VDAC3, VMA12, VMA22, VPS28, VPS29, VPS35, VSIG4, VSNL1, VTI1B, VWA1, VXN, WDR46, WDR54, WDR82, WFDC1, WFDC11, WNT7A, WSB2, WSCD2, XBP1, XPNPEP2, XPO1, XPO5, XRCC6, XTBD1, YBX1, YIF1A, YIPF1, YIPF3, YJEFN3, YWHAB, YWHAE, YWHAG, YWHAH, YWHAQ, ZBED11, ZBTB22, ZBTB44, ZBTB7C, ZC3H15, ZC3H7B, ZC3HAV1, ZCRB1, ZDHHC11, ZDHHC18, ZDHHC8, ZER1, ZFAND2A, ZFAND5, ZFP36L1, ZFP37, ZFPM2, ZFYVE16, ZMAT1, ZMAT3, ZNF160, ZNF226, ZNF273, ZNF302, ZNF316, ZNF32, ZNF365, ZNF385A, ZNF428, ZNF44, ZNF565, ZNF593, ZNF622, ZNF654, ZNF699, ZNF706, ZNF708, ZNF766, ZNF770, ZNF771, ZNF790, ZNF91, ZNHIT1, ZNHIT2, ZNHIT3, ZSCAN18
